Paper: PMC7506967
Gene lists read by software from the paper's tables and supplementary files (Rummagene). Names were converted to human gene symbols, whatever the organism studied; row order is not kept.

Column: etm-20-05-09171.nxml--Mean
Caption: compared to TAV patients; all 6 demonstrated increased phosphorylation in BAV patients (Fig. 1B, **Table II**)  Phosphoproteins differentially (fold increase >1.3 or <0.769) and significantly (P<0.05) expressed in coarcted aorta from paediatric BAV patients compared to paediatric TAV patients. - : gene ID not applicableGene ID-VPS4BHSP90AB1AHNAKCYBRD1PEA15
Genes (5): CYBRD1, AHNAK, HSP90AB1, PEA15, VPS4B
